Paper: PMC3282791
Source: Rummagene, which extracts columns of genes from supplementary tables. Genes are given as human symbols even where the study used another organism, and not in the table's order.

Column: pone.0031968.s009.csv--Unnamed_4
Caption: least 10% of the CRC cases. The details of these regions are presented in **Tables S8**  List of genes found to be significantly amplified in tumor tissue in at least 10% of samples.(CSV)  Click here for additional data file
Genes (1013): LRP12, TARS1, FGF10, WFDC12, PIBF1, EMILIN3, ARFGEF2, POU4F1, ZFR, CBFA2T2, WASF3, NEK5, L3MBTL1, FLT3, EIF3H, COMMD6, POGLUT2, PDRG1, ABHD13, EIF2S2, KIFC2, SPRY2, HTR2A, CDKN2B, MROH1, COMMD7, MYBL2, N4BP2L1, UBL3, ZC3H13, ZNF572, ELMO2, NDUFAF6, PARD6B, NELFCD, HM13, SRSF6, NBEA, EFNB2, PTPN1, ZNF7, EQTN, TPD52, SGK2, SUN5, SMARCA2, STOML3, COMMD5, LIG4, FLT1, PAIP1, MATN4, IFNA14, IFNA7, ZNF16, ASPH, LINGO2, MTDH, CPAP, MTG2, RBM12, THSD1, CEP250, ZSWIM1, ARFRP1, PTDSS1, LYNX1, AMACR, OPLAH, SNTA1, MYC, ABCC4, ZMYND8, GID8, RALY, COG6, TPD52L2, LBP, CTSA, NKAIN4, TRIM13, OSBPL2, WFDC8, RFX3, DMRT3, GSDMD, CHMP4B, GRHL2, CTHRC1, XKR7, RBL1, EFR3A, NECAB1, HNF4A, DIDO1, MTRF1, SDC4, PLAA, SLC25A32, VSTM2L, TCEA2, C1QTNF9B, NFIB, THEM6, DDX27, NALF1, CAAP1, TNFRSF19, TSC22D1, JRK, SNX16, YTHDF1, SOX21, CTNND2, MTIF3, AURKA, WFDC10A, LY6D, MYO16, ABRA, EPB41L1, ATAD2, TMEM65, PAN3, MTERF3, BAALC, RFXAP, SAP18, BCAS4, ERICH6B, DLGAP4, PTGER4, TGIF2, NFATC2, LRTM3, UCHL3, PI3, WFDC10B, DENND4C, KPNA3, CDH4, CYP7B1, RAD21, MICU2, CCDC169, TAF2, IFNA10, SNX31, ADGRB1, TFAP2C, SPAG4, TRHR, TRIQK, RPS6, KDM4C, DCSTAMP, ADAMTSL1, CPNE1, SLC33A2, EXT1, ADCY2, PDS5B, HELZ2, LACC1, FZD6, PCDH8, ARC, PPP1R16A, EBAG9, CEBPB, PREX1, CBLN4, DNAJC21, PRKAA1, YWHAB, DEFB123, SLC24A2, TPP2, HRH3, GPAA1, TEX26, AZIN1, RNF139, ELF1, ATP12A, GPIHBP1, TBC1D4, COX6C, VPS13B, CALB1, FBXO32, FABP9, ZNF517, RNF19A, SLURP1, MYCBP2, KCNV1, DNAJC15, LRRC24, AMER2, OC90, SLC25A15, ASXL1, ESD, NUFIP1, DPYS, UQCC1, YWHAZ, PSCA, SLITRK1, PTK2, BPIFB3, ROMO1, SLC35H1, LY6E, METTL21C, MRPL57, LSM14B, TNFRSF11B, CDH17, GATA5, CYP11B1, DCAF4L2, MTSS1, RAD54B, WDR97, BPIFB6, SCEL, RXFP3, KCNS1, LY6K, FGF14, PTP4A3, UBE2C, SS18L1, REM1, FBXL6, CLVS1, MYLK2, CARD6, SNTB1, MAF1, POP1, GPC5, EEF1D, NPBWR2, PIGT, PCIF1, OTUD6B, RHPN1, RAE1, DZIP1, TIGD5, LIME1, ACOT8, CDX2, HEY1, LHFPL6, TRPC4, RGS19, KCTD12, DIAPH3, NDRG1, C20orf173, MED30, DMRT2, ARGLU1, INTS6, ZBTB46, ODF1, DCLK1, MTMR6, NPR3, MAPRE1, MROH6, TAF4, GDF5, MLLT3, OSER1, HS6ST3, CHMP4C, FAM135B, NFS1, SLC30A8, DHX35, KLHL38, LRRC69, CDADC1, TOMM34, VXN, BRIX1, MATN2, FAM124A, LMO7, DAB2, BCAS1, C5orf22, MMP9, DNMT3B, PRELID3B, ZNF250, C6, NCOA5, C20orf144, SYBU, MC3R, SLC26A7, CLDN10, SEMG1, GPR12, CDH18, PFDN4, VIRMA, EEF1A2, GRINA, ADNP, TMTC4, PMP2, ANKH, PIGU, WASHC5, TSHZ2, RBM38, YTHDF3, PYCR3, DGAT1, CYP24A1, IFNA8, KLHL9, FABP5, DEFB121, CCN5, KCTD4, PEDS1-UBE2V1, UQCRB, CLN5, KLF10, IFNA13, GGH, STMN2, FOCAD, MRPL13, PSKH2, ZNF512B, SULF2, CDH6, ZFPM2, SUPT20H, TDRD3, SACK1A, PDX1, ARHGAP40, KIAA1755, MROH8, NAPRT, RBBP8NL, GPT, CDH22, SAMHD1, SGCG, SNX21, ST3GAL1, EPSTI1, GPR180, C8orf76, SCAND1, ZNF623, RAD1, PKIG, E2F1, BHLHE23, MAP1LC3A, SRMS, ENOX1, UTP23, CTCFL, ACTL10, NDRG3, BLCAP, SELENOP, TPX2, RRAGA, TPT1, FGF9, ATP6V1C1, BOP1, BIRC7, KLHL1, SLC17A9, SLC9A8, EIF3E, ASIP, TATDN1, FAM91A1, DCAF13, RB1, PCDH9, MTMR12, HAUS6, POLR2K, HACD4, PRLR, ACER2, MAFB, SHARPIN, C7, NDUFB9, SUCLA2, OCSTAMP, USPL1, AGXT2, MRPS31, SLC32A1, RNF114, CCN4, ZNF217, CBY2, UBR5, PUM3, NEURL2, STX16, SEMG2, BIVM, COL9A3, RNF6, TTPA, STK3, CYP11B2, FNDC3A, PHF20L1, GLIS3, VPS36, MRPS28, ZNF341, ATP5F1E, POU5F1B, WFDC5, PTPRD, FABP4, HAS2, MOCS3, IFNA17, INTS8, CSMD3, KLF5, CATSPERQ, UGGT2, AHCY, RAB22A, GTF2F2, CHRAC1, KCNS2, CCNE2, FYB1, RGCC, NDFIP2, DEFB124, TRIM55, SPO11, ID1, SLC46A3, BPIFA1, WFDC6, SYS1, XPO4, SLC7A13, CDKN2A, RBPJL, ENY2, SHISA2, KBTBD6, DIS3, CTNNBL1, ARFGAP1, SPEF2, SLC45A4, EPPK1, SYCP2, WBP4, COLEC10, STARD13, PRR20D, PRR20E, SALL4, C8orf33, PHF20, BPIFA3, IFNB1, DSN1, B4GALT5, SLC10A2, PABPC1, OBI1, RPL21, TMEM74, ADCY8, ZNF251, FOXH1, PPP1R3D, BORA, COL14A1, OSR2, GPALPP1, IFNE, AAR2, RUBCNL, MLNR, RMDN1, TP53TG5, FAM216B, EDEM2, ZNF334, RFC3, ALG5, TNFSF11, SACK1C, GTSF1L, TCFL5, DAOA, DNAAF11, LRCH1, OTULINL, MMP16, TTC23L, ATP9A, GHR, CHD6, VWA8, CNMD, CASS4, C9, BHLHE22, PSMA7, EDN3, DEFB119, ATP6V0D2, WDFY2, PHACTR3, NRBP2, NAA16, PRR20B, CIMIP1, PDP1, NUDCD1, JPH2, ANGPT1, WFDC3, EXOSC8, RIPK2, LRRC19, SMAD9, TM9SF4, SETDB2, SLC52A2, DACH1, SQLE, CCDC171, CRH, STMN3, TTC33, NUP58, CHRNA4, RBM12B, OTULIN, ZFP41, RBM26, ADRM1, HHLA1, PUF60, HCN1, SLAIN1, TONSL, MTBP, MPDZ, IFNA2, RCBTB1, IFNA5, KCNB1, RNF17, ZNF707, TRIB1, OPRL1, TP53INP2, PABPC1L, PARP4, FREM1, TRPS1, FREM2, IFNA1, SLC12A5, MRPS30, SCRT1, MTAP, POSTN, CDH26, FAM209B, PCMTD2, CSTF1, RSPO2, RAI14, CCNA1, ERCC5, COX4I2, ZHX3, KCNQ3, SOHLH2, PCK1, DNTTIP1, LAPTM4B, NIPAL2, NNT, POMP, MRGBP, RALGAPB, PLEKHF2, BPIFA2, NTAQ1, UCKL1, SPART, TGM2, TRIO, WWP1, IFT74, LRRC14, TTPAL, ITM2B, SPRYD7, RPL37, ZBP1, RAB5IF, GML, DGKH, RXFP2, ASAP1, SLITRK5, ADHFE1, SPINT3, COL20A1, IFNW1, TP53RK, LPIN3, EDNRB, FITM2, SDC2, ZNF34, RASL11A, RIMS2, MANBAL, SERP2, OXR1, NCOA3, TGDS, OXCT1, SOX18, DNAJC3, B3GLCT, SLC13A3, TOP1, RRM2B, PRR20A, RNASEH2B, BRCA2, URAD, SPATA2, TOP1MT, MIPEP, TYRP1, PEDS1, NCALD, TMEM272, NECAB3, PLEC, PCDH17, EIF6, TRPC4AP, CDH10, CER1, SLC7A1, SLPI, GPR20, ZC3H3, SAMD12, RRS1, LCP1, TSNARE1, PMEPA1, VLDLR, CCDC122, TG, TNFRSF6B, SLC39A4, HCK, PRDM9, DPY19L4, CCM2L, RPL30, ZGPAT, PTPRT, MEDAG, PRR20C, IFNA6, CFAP418, ZFAT, SLC2A4RG, ZFTRAF1, RIDA, KCNQ2, FAM217B, C9orf72, CPNE3, NUDT15, SACK1D, CSE1L, TUBB1, ZAR1L, MROH2B, MYH7B, CYRIB, LPAR6, SPAG1, PARP10, RPS21, CCDC152, HSPH1, ARMC1, GSS, SLA2, CRYL1, RECQL4, PLIN2, BPIFB4, PTGIS, IL17D, ZNF696, KLF12, CCDC169-SOHLH2, DECR1, WFDC13, GOLPH3, IFNA4, ARL11, KCNK15, C8orf82, SAXO1, BPIFB1, CIBAR1, MYBL1, PROSER1, NCOA6, KATNAL1, MED4, PRPF6, RTF2, RCBTB2, C1QTNF9, ZC2HC1A, ZNF831, NHLRC3, ATP7B, ITGBL1, SLC25A30, IFNA16, SUB1, PPP1R16B, RTEL1, SERINC3, PKHD1L1, KCNK9, LRATD2, GNAS, VAPB, RIMS4, CAB39L, KL, GPC6, NNAT, ENPP2, DMRT1, GMEB2, CDH9, KHDRBS3, NBN, N4BP2L2, MTUS2, NSMCE2, KCNG1, TBC1D31, CDK8, VPS28, NKAIN3, HNRNPA1L2, FOXS1, TLDC2, OSGIN2, SLC2A10, PLTP, GEM, RPN2, FOXO1, RBM39, EXOSC4, TMEM71, ACTR5, DEFB118, KCNV2, RPRD1B, PXMP4, DEPTOR, PSIP1, TTC39B, HSF1, HGH1, EPPIN, PLCG1, DHRS12, SLA, ZHX2, AGO2, GTF3A, ERICH5, C20orf203, RUNX1T1, C1QTNF3, GDF6, COL22A1, ZHX1, DPM1, IL7, GDAP1L1, ITCH, TNFSF13B, LATS2, CPQ, SACK1H, SERTM1, PABPC3, SRC, ARHGAP39, COG3, MAL2, TMEM267, WFDC9, TNNC2, FER1L6, MIMS2, TTLL9, C20orf204, SACS, TOX2, APCDD1L, GCNT7, OLFM4, CDK5RAP1, LYPD2, FAM209A, DMAC1, ADAMTS12, KCNRG, SIAH3, TMEM64, GSDMC, PDZD2, UBE2V1, SLITRK6, NOL4L, KIF3B, SNAPC3, SPATA13, DNAH5, TYW2, ATP8A2, ADIG, NPEPL1, ALOX5AP, DBNDD2, ANKRD46, SNAI1, DCT, ZDHHC21, HMGB1, FBXO43, MYL9, PPDPF, SUGT1, CNBD1, SLC10A5, CKAP2, TTI1, FRY, USP12, ZFAND1, PHF11, DSCC1, ELAVL2, FBXO4, PTK6, CCDC70, CPSF1, RPL8, SLC45A2, GHRH, ERGIC3, SLCO4A1, NTSR1, ABHD16B, SH3GL2, PIP4P2, MAPK15, CDH12, RIMOC1, CD40, SCRIB, DENND3, LY6H, CTSZ, PDE7A, SPATA25, ESRP1, OGFR, ZNFX1, RGS22, SAMD10, SERPINE3, ZFP64, EBPL, IFNA21, IFT52, MCTS2, ZNF706, PCDH20, TUSC1, MTFR1, MZT1, STAU1, DEFB115, MAFA, CSNK1A1L, SKA3, DNAJC5, CYSLTR2, DNAJC5B, STK4, ALG11, EPPIN-WFDC6, LAMA5, DMRTA1, AARD, UTP14C, SPINT4, MMP24, LNX2, GGT7, UFM1, DROSHA, BMP7, TEK, BPI, GLI4, ZNF335, EEF1AKMT1, TSPYL5, GFUS, SPATC1, TEX30, MYT1, WFDC2, FBXL3, FABP12, R3HDML, LKAAEAR1, DUSP15, CPB2, POFUT1, WFDC11, GSX1, TMEM67, NALCN, DERL1, ZSWIM3, IMPA1, ANXA13, BCL2L1, SCX, ADA, DEFB116, ZDHHC20, KBTBD7, AKAP11, MAB21L1, ACSS2, DLEU7, TRAPPC9, FNDC11, DYNLRB1, BPIFB2, CNBD2, CNGB3, RIPOR3, POLR1D, C5orf34, NEK3, DOK5, EMC2, CYC1, PLCXD3, MTCL2, IFT88, CABLES2, EYA2, PROCR, TP53INP1, PLAGL2, ADCK5

Column: pone.0031968.s010.csv--Unnamed_4
Caption: CRC cases. The details of these regions are presented in Tables S8 (amplification) and **S9**  List of genes found to be significantly deleted in tumor tissue in at least 10% of samples.(CSV)  Click here for additional data file
Genes (760): CCDC102B, C8orf58, COLEC12, ADORA2B, TMEM256, SAT2, MPRIP, LMAN1, FAM90A9, CHRNE, APCDD1, SCO1, DHRS7B, CAMTA2, BMP1, ACAA2, STARD6, CLDN23, CNDP2, PSD3, FAM90A18, SLC52A1, DRG2, OVCA2, ELP3, RNF152, NEFL, CDH20, FGF20, MYOCD, COX10, INO80C, PTGR3, TMEM11, KCNJ18, FAM86B1, GLOD4, TMEM88, CELF4, PCM1, YES1, PMAIP1, CD68, TXNDC17, FGL1, PARD6G, SERPINB3, INCA1, TP73, LGALS9B, DNAH9, DOK6, DEFB105B, DEFB107A, ASGR1, CDKN2B, MC4R, FLII, WSCD1, CDH7, IER3IP1, MINK1, ELP2, FECH, ENO3, MSR1, NAT1, FAM90A10, SYT4, NKX3-1, FXR2, MALT1, LOC728392, UBXN8, ELOA2, PEBP4, DFFB, TLCD3A, MIB1, DOK2, LRRC47, TSR1, NEURL4, USP17L2, CNOT7, METTL4, LRRC30, CCBE1, RBPMS, RNF167, MPPE1, NCBP3, DEFB105A, HS3ST3B1, SPAG11A, NOL4, R3HCC1, ZBTB14, TRMT9B, FAM90A14, ALDH3A2, ADCYAP1, RNF112, POFUT3, ZSCAN30, CDKN2A, CLEC10A, KDM6B, LAMA1, VAPA, SERPINB5, SORBS3, TNFRSF10A, CDRT4, NLRP1, FAM90A19, XAF1, SMAD4, GNAL, GABARAP, SMTNL2, LZTS1, CDRT15, GUCY2D, CABLES1, ENOSF1, COPS3, AKAP10, ZNF594, SPECC1, ADPRM, SCIMP, PSMA8, SERPINB13, CCDC68, DEFB135, ZNF624, ANKRD29, CSGALNACT1, BIN3, C18orf63, DCC, SLC25A11, PIWIL2, DSG3, NDEL1, L3MBTL4, MED31, TTC39C, SMCR8, SKA1, LAMA3, SLC16A11, SERPINB2, USP22, KIF13B, LIPG, KCNAB3, ZNF287, RELCH, WRAP53, P2RX1, ZCCHC2, OR1D5, ANGPT2, ST8SIA5, BCL2, LDLRAD4, MBD1, MYH13, CLDN7, CHMP7, ULK2, ZNF521, SOX7, FGF11, BLK, MYOM1, MYH3, HSBP1L1, VPS53, PIK3C3, ARHGAP44, SLC39A6, USP6, SEC11C, SETBP1, DLGAP2, ALOX15, CCDC144A, ASXL3, DEFB1, EIF5A, FBXO15, ARRB2, CNTROB, ZZEF1, LLGL1, AURKB, CTNS, TM4SF5, DRC3, CETN1, ERI1, PHF23, CBLN2, MSRA, MNT, LOXL2, SMG6, MYH8, CPLX4, DEFB109B, CEP192, DSEL, DCTN6, CHST9, TUSC3, VMO1, MIS12, PTPN2, CHRNB1, SLC35G6, ACAP1, MIEF2, PDGFRL, CDH19, RTTN, GRAPL, FHOD3, PPP4R1, MEX3C, ADAMDEC1, OR1D4, SENP3, SLC7A2, GRP, PTK2B, PDLIM2, DVL2, MPDU1, INTS10, DEFA6, PLD6, MYL12B, TEKT3, MAP2K3, ZNF395, LPL, SERPINB12, TUBB6, PEMT, PPP2R2A, OR1G1, SH2D4A, MTMR7, TOM1L2, PINX1, DSG1, HRH4, ZNF24, DSC1, TEKT1, TNFRSF10C, ZNF705G, ANKFY1, TMX3, SCARA5, FBXO16, C18orf32, RABEP1, DPYSL2, OR3A2, DMTN, UBE2G1, B4GALT6, GP1BA, ALOX12, GATA6, SERPINF1, CHRNA2, SRR, SERPINB7, PSMB6, GPS2, HIC1, ASAH1, PNOC, RNMT, MCPH1, SPAG11B, SNRPD1, DERL2, ZBTB7C, CD226, KIF1C, ATP5F1A, PPP2CB, USP43, GRAP, POLR2A, PTPRM, GFRA2, CTDP1, BACC1, DEFA3, RNF138, NDUFV2, ME2, ENTPD4, WDR7, YBX2, OR3A3, ARHGAP28, ACADVL, RAP1GAP2, CCDC178, MFHAS1, FZD3, TNFSF13, NPM2, ZNF407, SPIRE1, RAB31, HR, KATNAL2, MED11, SPNS3, SCARA3, CAMKK1, TAX1BP3, DSG2, IMPA2, EBF2, RNF122, ALDH3A1, ESCO1, DHRS7C, HMBOX1, PRAG1, MYL12A, CYB5A, PPP1R3B, GID4, SFTPC, KLHL14, EMC6, CXXC1, MTMR9, SLC25A37, RBBP8, FHIP2B, RPRD1A, RMC1, FAM86B2, ADRA1A, CFAP52, DUSP4, AIPL1, CEP104, TOP3A, GLTPD2, NTN1, VPS4B, MFSD6L, PNMA2, CABYR, ZNF532, ATP9B, GTF2E2, RANGRF, MAPRE2, TRPV2, SMAD2, MOCOS, MBD2, BORCS6, CTC1, TRIM35, DEFA1B, CTSB, CLU, RFLNB, TVP23B, VAMP2, ASPA, MYOM2, NRG1, RIT2, SERPINB10, SREBF1, SMYD4, GLP2R, ZDHHC2, ANKRD30B, CFAP53, ARK2C, ITGAE, LPIN2, MBP, ZNF516, SLC25A52, TNKS, C17orf107, DUSP26, GALNT1, ALOXE3, HES7, PLD2, DEFB104B, EMILIN2, BNIP3L, TRPV1, TNK1, ATP6V1B2, ATP8B1, KRABD2, TNFSF12, ABR, TXNL4A, PHYHIP, DLGAP1, SMIM21, ABHD3, IMPACT, TNFRSF10B, ELAC1, NUGGC, POLI, RAB27B, TAF4B, MED9, CEP76, SLC13A5, NUDT18, DEFB106B, CTDNEP1, DYNAP, FGF17, SGSM2, TGIF1, RTN4RL1, NT5M, ARHGEF10, EPG5, SLC35D4, CLN8, SHBG, DEFB4A, SOX15, C1QBP, ZNF18, PMP22, NUP88, PRSS55, PITPNM3, NPC1, TXNL1, RP1L1, ELP5, TWSG1, STMN4, PIAS2, RPL17, KCNJ12, RASD1, ADNP2, NETO1, TRPV3, FLCN, PSMG2, TIMM21, MFAP4, DYM, PIMREG, PURG, SLC66A2, XKR5, KIAA1328, SLC18A1, CHMP1B, NLGN2, CTAGE1, FAM167A, ZFP3, SHISA6, TNFSF12-TNFSF13, TBC1D28, TMEM200C, PFN1, SMAD7, DLG4, MC2R, TMEM220, THOC1, ZMYND15, OR3A1, MICU3, ZSWIM7, TRAPPC8, SIGLEC15, ONECUT2, FBXO39, NARS1, ZNF286A, HS3ST3A1, LRRC75A, RNASEK, DEFB104A, GSR, CYB5D1, B9D1, SLC5A10, TEX15, RHOBTB2, RPA1, DEFA5, MAP2K4, MAPK4, EPB41L3, ZNF596, ERICH1, FBXW10B, PFAS, RCVRN, PIK3R5, NAT2, NDC80, TNFRSF11A, SLC14A2, DEFB106A, CCDC42, EXTL3, FAM90A7, MBOAT4, DPH1, WRN, HDHD2, INTS9, TIMM22, MRM3, TTC19, CLUL1, DLC1, TPRG1L, PELP1, ZNF396, USP14, NFATC1, METTL16, BCL6B, XKR6, PRPSAP2, ALOX15B, TTR, LOXHD1, OR1E1, DSC2, ATPAF2, PAFAH1B1, EGR3, ATP1B2, TBC1D26, NEFM, PSTPIP2, CCAR2, ZNF519, ZNF232, FBXW10, HASPIN, SOCS6, NEIL2, NCOR1, SPAG7, C18orf54, HAUS1, TYMS, EPN2, CYB5D2, ODF4, P2RX5, GATA4, SHPK, ASGR2, PIRT, HMSD, ST8SIA3, PIEZO2, NXN, SGCZ, NKX2-6, ZBTB4, RAX, TRAPPC1, SLC35G5, MIMS1, CNDP1, TMEM102, ALKBH5, ELAC2, ADAM28, TMEM95, KCNG2, SLC16A13, AGPAT5, CIDEA, C8orf74, SPEM2, MEP1B, PHLPP1, GAREM1, LONRF1, ZNF236, POTEC, DEFB134, KIAA0753, CCDC25, SPATA22, RPAIN, CSMD1, PIK3R6, SERPINB4, SLC47A2, MYH4, SEH1L, DEFB136, PER1, SPEM1, RNF222, ALPK2, GNRH1, GAS7, EPHX2, GALR1, KCTD1, MAK16, NAPG, KCTD9, ZNF397, CXCL16, PLSCR3, RALBP1, SHMT1, DIPK1C, CDCA2, FAM90A8, AFG3L2, C18orf21, RPL26, LGALS9C, DEFB130A, MYH1, SLC39A14, SERPINB8, SPDYE4, CTIF, MYO5B, STX8, KBTBD11, ARK2N, RAB12, NATD1, ATP2A3, STC1, ARHGEF15, TP53, RBFA, AQP4, MYH2, FDFT1, MYBBP1A, PBK, LIAT1, MTCL1, DNAH2, SLC14A1, ANKRD12, SALL3, TRIM16, NEDD4L, SS18, UBB, SLC2A4, WRAP73, CHD3, PIGL, SACK1G, RNF125, MYH10, DSC3, XPO7, LEPROTL1, BOD1L2, MRO, DEFA4, DHX33, CENPV, LGI3, TCF4, SARAF, DEFA1, SLC25A35, SERPINB11, TMEM107, GREB1L, OR1A1, PPP3CC, SMCHD1, PIGN, DOCK5, ZNF705D, KCTD11, DSG4, DEFB103A, EIF4A1, TSHZ1, MEGF6, TNFRSF13B, C17orf100, FOXO3B, ADAM7, MTUS1, RPH3AL, POLR3D, CDH2, OR1E2, TNFRSF10D, C1orf174, DTNA, EFNB3, MC5R, ALOX12B, PRELID3A, TDRP, REEP4, ROCK1, MYO15A, RIOK3, OSBPL1A, SPNS2, EVPLL, CCDC27, SLC47A1, GEMIN4, OR1D2, VPS37A, TTI2, GGT6, C8orf48, OR1A2, NAA38, CDRT15L2, DEFB107B, TPGS2, FBXO25, TXNDC2, ESCO2, KDSR, MAPK7, RAI1
